Paper: PMC10985960
Gene lists read by software from the paper's tables and supplementary files (Rummagene). Names were converted to human gene symbols, whatever the organism studied; row order is not kept.

Column: 12964_2024_1590_MOESM2_ESM.docx-2-A2M
Genes (59): ABCC4, ABCG2, ABHD2, ACOT11, ACSBG1, ACSL1, ACSL5, ADAM28, ADAMTS9, AGBL1, AK8, AKAP12, AKAP13, ALOX5, ALPK1, AMPH, ANGPT2, ANK3, ANO2, ANTXR2, ANXA1, ANXA3, APBB1IP, APCDD1, APLP1, APOE, APOLD1, ARHGAP10, ARHGAP25, ARHGAP26, ARHGAP29, ARHGAP42, ARHGEF10L, ARL15, ARPP21, ASIC2, ATP10A, ATP1B2, ATP2B2, ATP8B4, AXL, B2M, BAALC, BACH1, BCL6, BGN, BLNK, BMPR1B, BSG, C1QA, C3, C5AR1, C8orf34, CABLES1, CACNA1A, CACNA1B, CACNA1C, CACNA1D, CADPS

Column: 12964_2024_1590_MOESM2_ESM.docx-2-CADPS2
Genes (59): CAMK1D, CAMK2G, CCDC146, CCDC40, CCSER1, CD34, CD36, CD44, CD74, CD86, CD99, CDH18, CDH23, CDK18, CEBPD, CELF2, CERS6, CFH, CHL1, CHST15, CHST9, CHSY1, CLMN, CMTM8, CMYA5, CNDP1, CNP, CNTNAP5, COBLL1, COL27A1, COL4A2, COL8A1, COLEC12, CPE, CPED1, CPM, CPNE8, CRIM1, CRYAB, CSF1R, CST3, CTSB, CTSC, CUX2, DAB1, DAB2IP, DAPK1, DCLK2, DENND1B, DENND3, DGKG, DIAPH2, DLGAP2, DNAAF1, DNAH14, DNAH7, DOCK2, DOCK5, DOCK8

Column: 12964_2024_1590_MOESM2_ESM.docx-2-DOK5
Genes (59): DPYSL5, EDIL3, EDN1, EFNA5, ELOVL7, EMP2, ENG, ENPP2, EPAS1, EPB41L4A, EPSTI1, ERC2, ESRRG, ESYT2, ETS2, ETV6, EXPH5, EXT1, EZR, FAM107A, FAM13A, FAR2, FBXO32, FCHSD2, FGD2, FGF2, FGFR2, FGFR3, FLRT2, FLT1, FN1, FNDC3B, FOS, FOSL2, FRMD3, FRMD4A, FRMD6, FRY, FUT9, GABBR2, GAD2, GAP43, GBE1, GGT5, GIMAP7, GJA4, GLDN, GLIS3, GMDS, GMPR, GNB4, GPCPD1, GPRIN3, GRIK2, GRIN2A, GRIN3A, GRIP2, GRK5, GRM1

Column: 12964_2024_1590_MOESM2_ESM.docx-2-GUCY1A2
Genes (59): GYG2, HCK, HES4, HIF1A, HIF3A, HIGD1B, HIP1, HIVEP1, HLA-A, HLA-B, HLA-C, HLA-DRA, HLA-DRB1, HLA-E, HSPA1A, HSPA1B, HSPB1, ID1, ID3, IFI16, IFI27, IFITM2, IFITM3, IGSF21, IL16, IL18, IL4R, INPP5D, ITGA2, ITGAX, ITPKB, ITPR1, ITPR2, JAG1, JUN, KALRN, KCND3, KCNH8, KCNMA1, KCNQ3, KCTD12, KIAA1217, KIAA1671, KLF12, KLHL29, KSR2, LAPTM5, LAT2, LGALS1, LIMS1, LMO2, LPAR1, LPCAT2, LPL, LRIG1, LRP1, LRRFIP1, LY6E, LY86

Column: 12964_2024_1590_MOESM2_ESM.docx-2-MAN1A1
Genes (59): MAN2A1, MAOB, MAP2, MAP3K1, MAP3K5, MARCKS, MBP, MECOM, MEF2C, MERTK, MFSD2A, MGAT4A, MGLL, MGST1, MOBP, MS4A6A, MSR1, MT1E, MT1M, MT1X, MT2A, MTHFD1L, MYL9, MYO10, MYO1F, MYOF, NAMPT, NCALD, NDRG2, NEBL, NEDD9, NET1, NFIB, NHS, NOTCH3, NR2F2, NR3C2, NRCAM, NRG1, NRXN3, NSG2, NTRK2, NTRK3, OGFRL1, OSBPL11, P2RY12, P2RY14, PAG1, PALD1, PALLD, PAM, PAPSS2, PARD3B, PARP14, PARP8, PCSK5, PCSK6, PDE1C, PDE3B

Column: 12964_2024_1590_MOESM2_ESM.docx-2-PDZD2
Genes (59): PECAM1, PELI1, PEX5L, PFKFB3, PFKP, PHACTR2, PHLDA1, PID1, PIK3AP1, PIK3R5, PITPNC1, PLA2G4A, PLCB1, PLCE1, PLOD2, PLSCR4, PLXDC2, PLXNA2, PODXL, PON2, PPFIBP1, PPM1L, PRELP, PRICKLE1, PRKAG2, PRKG1, PRR16, PRUNE2, PTPRD, PTPRE, PTPRO, QDPR, RANBP3L, RASSF9, RBM47, RBMS1, RBMS2, RBMS3, RCSD1, REL, RGS17, RHBDF2, RHOC, RIMKLB, RIN3, RNF144B, RNF19A, RNF220, ROBO2, ROR2, RORA, RPGR, RREB1, RUNX1T1, RUNX2, S100A6, S100B, SAMD4A, SAMHD1

Column: 12964_2024_1590_MOESM2_ESM.docx-2-SAMSN1
Genes (59): SAT1, SCD, SCIN, SCN9A, SDC4, SEC14L1, SEMA3C, SERPINE2, SEZ6L, SGCD, SGK1, SGPP2, SH3GL3, SIDT1, SKAP2, SLA, SLC11A1, SLC16A1, SLC19A1, SLC1A1, SLC1A2, SLC24A4, SLC25A37, SLC2A1, SLC2A13, SLC2A3, SLC2A5, SLC30A1, SLC30A10, SLC39A10, SLC4A4, SLC7A1, SLC8A1, SLCO4A1, SLIT3, SMAD6, SNRPN, SNTB1, SORBS1, SORBS2, SOX9, SP100, SPAG6, SPARC, SPOCK2, SPP1, SPRED2, SPTAN1, SPTBN4, SRGAP2, SRGAP2B, SRGAP2C, ST18, ST6GAL1, ST6GALNAC3, ST8SIA4, STIM1, STOM, STON2

Column: 12964_2024_1590_MOESM2_ESM.docx-2-SULF2
Genes (48): ST6GALNAC3, SYN2, SYNE2, SYNJ2, SYT17, TBC1D4, TBXAS1, TCF7L2, TENM2, TF, TFEC, TFPI, TGFB2, TGFBR1, TGFBR2, TIMP3, TLR1, TLR2, TM4SF1, TM6SF1, TMEM144, TMEM163, TMTC1, TNC, TNFRSF1B, TNR, TOX, TPM1, TRPM2, TTLL7, TXNIP, UNC5C, USP6NL, UTRN, VAMP5, VCAN, VRK2, VWF, WDFY4, XAF1, ZBTB46, ZFHX3, ZFP36L2, ZFPM2, ZNF365, ZNF366, ZNF516, ZNF710
